Paper: PMC6056563
Gene lists read by software from the paper's tables and supplementary files (Rummagene). Names were converted to human gene symbols, whatever the organism studied; row order is not kept.

Column: 41598_2018_29420_MOESM2_ESM.xls-Suppl_Table_S7_miRNAs_HT_vs_CL-Unnamed_3
Caption: at D3 relative to D-3 (false-discovery rate (FDR) ≤ 5%, Fig. 1A, Supplementary Table **S1**  Supplementary Tables
Genes (976): AAK1, ABAT, ABCG5, ACACA, ACE2, ACSL3, ACTL6A, ACTR1A, ACTR3B, ACVR1, ACVR1C, ACVR2B, ADAM10, ADAM12, ADAMTS5, ADCY7, ADISSP, ADRA2B, ADRB2, AEBP2, AFF2, AFF3, AFF4, AGBL4, AGO1, AGO2, AGO4, AGPAT5, AKTIP, ALCAM, AMER1, ANK2, ANKRD17, ANKRD28, ANKRD29, ANKS1B, ANP32B, APH1A, APLN, APOLD1, APPBP2, ARAF, ARFGEF1, ARHGAP12, ARHGAP15, ARHGEF12, ARHGEF3, ARID1A, ARID1B, ARID2, ARID4B, ARK2N, ARL4C, ARL5A, ARL6IP1, ARL8B, ARPP19, ARPP21, ARSJ, ASAP1, ASH1L, ASIC1, ASPNAT, ASXL2, ATG5, ATL2, ATP11C, ATP1B3, ATP1B4, ATP2A2, ATP2B1, ATP2B2, ATP2B3, ATP5F1A, ATP6V1C1, ATRN, ATRX, ATXN1, ATXN2, AUTS2, AVL9, AZIN1, B3GAT1, B3GNT5, B4GALT2, B4GALT5, BACC1, BACE1, BAGE3, BAGE4, BAGE5, BAIAP2, BCKDHB, BCL2L1, BCL7A, BCL9, BCORL1, BHLHE40, BICRA, BLOC1S6, BMI1, BRD4, BTF3, BTG2, C11orf68, C1QTNF7, C1orf21, C4orf36, C5orf24, C6orf120, CAB39L, CABS1, CACHD1, CACNA1C, CACNB1, CADM1, CADM2, CALM3, CAMK2B, CAMK2N1, CAMTA1, CAND1, CANX, CAP1, CBFB, CBL, CCDC126, CCDC178, CCDC91, CCN1, CCNL2, CCNT2, CD24, CD4, CDC73, CDCP1, CDH9, CDK14, CDK6, CDYL, CELF1, CELF2, CELF4, CELF6, CEP41, CFL2, CHD7, CHIC1, CHMP4B, CHN1, CHODL, CITED2, CLEC2D, CLEC5A, CLIC1, CLINT1, CNBP, CNOT2, CNOT4, CNOT6L, CNOT7, CNTNAP1, COIL, COL12A1, COL4A4, CORO2B, CPD, CPEB3, CPSF6, CREBZF, CRMP1, CRTAP, CSMD3, CSNK1A1, CSNK1G2, CSNK2A2, CSRNP2, CSRNP3, CTDP1, CTDSPL, CTIF, CTNND2, CTTNBP2NL, CUEDC2, CUL1, CUX1, CYB5A, CYB5R4, CYP7A1, DACH2, DAG1, DCAF10, DCBLD2, DCUN1D1, DCUN1D3, DCX, DDX50, DDX6, DENND10, DENND1B, DHX15, DHX40, DIP2B, DIRAS1, DKK2, DLG2, DLG3, DMD, DMTF1, DMXL1, DNAAF5, DNAJC14, DNAJC21, DOCK3, DPP10, DPYSL3, DR1, DTX1, DYNC1LI2, DYRK1A, DYRK2, E2F4, EDEM3, EDN1, EEA1, EFCAB14, EFNA1, EFNB3, EGFL6, EGR3, EIF1B, EIF2S2, EIF3J, EIF4A2, EIF4G2, EIF4H, ELAPOR2, ELAVL2, ELAVL4, ELF2, ELMOD1, ELOC, EMX2, ENAH, ENY2, EOMES, EP300, EPHA4, ERBB2, ERBIN, EREG, ERO1A, ERRFI1, ESCO1, ESR1, ESRRG, ETF1, ETV1, EWSR1, EYA4, FAM110B, FAM131A, FAM171A1, FAM43B, FAM78A, FAM8A1, FBN1, FBXO11, FBXO33, FBXW11, FEM1C, FERMT2, FEZ2, FIGN, FKBP1A, FLRT2, FMNL2, FMOD, FMR1, FNBP1L, FNDC3B, FOS, FOXG1, FOXP1, FOXP4, FRMPD4, FRYL, FTO, FUBP3, FUT4, FUZ, FXR1, FYN, FZD4, GAB2, GABPB2, GABRA1, GABRE, GAD2, GADD45A, GALK2, GALNT1, GARIN2, GARRE1, GATA2, GCC2, GDI1, GGNBP2, GLCCI1, GLRA2, GMFB, GNA13, GOLGA7, GOLGA8A, GOLGA8B, GOLGA8G, GOLM2, GOLPH3, GOLPH3L, GOLT1B, GOPC, GOSR2, GPAM, GPC4, GPM6B, GPR3, GPR39, GPRC5C, GRIA3, GRID1, GRIK2, GRK5, GRM3, GRM4, GSPT1, GTF2I, GYS1, H2AZ1, H3-3A, HBEGF, HDAC4, HECA, HECW1, HECW2, HEXIM2, HIF1A, HIF1AN, HIPK1, HIPK3, HIVEP1, HLF, HMGB2, HNRNPA0, HNRNPA3, HNRNPH2, HNRNPR, HNRNPU, HOXA1, HOXC10, HOXC13, HOXC4, HS3ST3B1, HSD17B10, IGF1R, IGF2BP3, IGSF11, IKZF2, IKZF4, ILRUN, ING5, INHBA, INSR, IPO5, IREB2, IRF2BPL, IRS2, IRX5, ITGA6, ITGA9, IVNS1ABP, JADE1, JAKMIP1, JPT1, JUN, JUND, KAT2B, KAT6A, KAT7, KBTBD2, KCMF1, KCNA1, KCND2, KCNIP1, KCNMA1, KCNN3, KCTD5, KCTD9, KDM2A, KDM6A, KHDRBS1, KHDRBS2, KHDRBS3, KIF1B, KITLG, KLF13, KLF16, KLF4, KLF5, KLF9, KLHL1, KLHL13, KMT2C, KPNA3, KPNA4, KRAS, L3MBTL3, LACC1, LAMTOR3, LARP4, LBH, LDB2, LDLRAD4, LEMD3, LEPR, LIN28B, LIN54, LMX1A, LONRF1, LPCAT3, LPP, LRIG2, LRP1B, LRP2, LRP4, LRRC4C, LRRC59, LRRN1, LRTM2, LUM, LUZP2, LYRM7, MAFB, MAGI1, MAGI2, MAN1A2, MAP1B, MAP2K4, MAP3K3, MAP4K4, MAP6, MAPK10, MAPK6, MARCKSL1, MAT2A, MAT2B, MAX, MBNL1, MBNL2, MCL1, ME1, MECP2, MED13, MED14, MED19, MED22, MEF2C, MESD, METTL15, MEX3B, MEX3C, MGAT2, MGRN1, MID1IP1, MINPP1, MLLT6, MMP13, MMP16, MORF4L1, MORF4L2, MOSPD1, MSH6, MSL2, MSN, MTA1, MTF1, MTMR4, MTMR6, MTUS2, MXI1, MYB, MYBL1, MYF5, MYO10, NAA15, NAB1, NAV3, NCAM1, NCBP2, NCBP3, NCOA2, NCOA3, NELL2, NEUROD2, NF1, NFAT5, NFIA, NFIB, NFIX, NFYA, NHLH2, NHS, NKRF, NKTR, NKX2-2, NLGN2, NLK, NMD3, NOS1AP, NOTCH2, NPAT, NPLOC4, NR2F2, NR3C1, NR3C2, NR4A2, NR4A3, NREP, NRIP1, NRP1, NRP2, NRXN3, NSD2, NSF, NSUN7, NT5E, NTF3, NTNG1, NTRK3, NUP153, NUP205, NXPE2, NXPH1, OLA1, ONECUT2, ORC5, OSBPL9, OTUD4, PAIP1, PAIP2, PAK1, PALLD, PALM2AKAP2, PAPPA, PAX2, PCDH10, PCDH11X, PCDH11Y, PCDH17, PCDH19, PCDH8, PCF11, PCGF6, PCNX1, PDAP1, PDE4B, PDE4D, PDE7B, PDIA3, PDPK1, PDS5A, PELI1, PEX2, PEX5, PFN2, PGAP1, PGRMC2, PHACTR3, PHF12, PHF13, PHLPP2, PHOSPHO1, PHTF2, PHYHIPL, PI4K2A, PICALM, PIP4K2B, PITPNB, PKP4, PLAG1, PLCG1, PLD3, PLEC, PLEKHA1, PLEKHA3, PLEKHH2, PLPPR2, PLXNA2, POU2F1, POU2F2, POU3F2, PPARGC1A, PPAT, PPM1B, PPME1, PPP1CA, PPP1R12A, PPP1R2, PPP1R21, PPP1R9A, PPP2R1B, PPP2R2B, PPP3CB, PPP4R1, PPP4R4, PPP6R3, PPT1, PPTC7, PRDM10, PRIM2, PRKAR2A, PRKAR2B, PRKCA, PRKCE, PRP4K, PRPF38B, PRUNE1, PRX, PSMA5, PTBP2, PTBP3, PTGR3, PTGS1, PTPN12, PTPN20, PTPN9, PTPRD, PUM2, PURB, PURG, QKI, R3HDM2, RAB11FIP2, RAB1A, RAB5B, RAB5IF, RAB6A, RAB8B, RABL3, RAC1, RACGAP1, RAD23B, RAG1, RALGDS, RALGPS1, RAMAC, RAP1A, RAP1B, RAP2A, RAP2C, RAPGEF4, RAPGEF5, RARA, RARB, RASAL2, RBBP6, RBFOX2, RBM26, RBM33, RBM4B, RBMS1, RBMS3, RBP4, RC3H1, REPS2, REV3L, RFFL, RFX7, RGPD5, RGS1, RHBDL3, RIMS1, RIMS2, RND2, RND3, RNF11, RNF111, RNF2, RNF214, RNF220, RNF34, RNF4, RNF44, ROBO1, ROBO2, ROCK1, RORB, RPL19, RPS6KB1, RRAS2, RSBN1, RSF1, RTL3, RTL5, RTN3, RUNX1T1, SALL1, SALL3, SAT1, SATB1, SBK1, SCG2, SCN3A, SCN4B, SCUBE3, SDK2, SEC23A, SEC24A, SEC24D, SELENOM, SEMA3A, SENP2, SERF1A, SERF1B, SERPINE1, SERPINE2, SERTAD4, SGCB, SGCD, SGK1, SH2D4B, SHANK3, SHC1, SHC4, SHTN1, SIPA1L2, SIRT1, SKI, SLAIN1, SLC16A2, SLC1A2, SLC1A3, SLC20A2, SLC22A23, SLC25A43, SLC26A9, SLC29A1, SLC32A1, SLC38A1, SLC38A2, SLC4A4, SLC5A3, SLC6A6, SLC9A2, SLITRK1, SLITRK4, SLITRK5, SLK, SMAD4, SMAD5, SMAP1, SMARCA1, SMG8, SMPD3, SNAP91, SNAPC1, SNRK, SNX2, SNX4, SOBP, SOCS3, SORBS2, SORCS1, SORCS3, SORT1, SOST, SOX10, SOX11, SOX4, SP1, SP4, SPAG9, SPATA25, SPOCK2, SPOP, SPRED1, SPRED2, SPTBN1, SPTY2D1, SRF, SRSF1, SRSF7, SS18, SSH2, SSRP1, SSTR1, ST18, ST8SIA3, ST8SIA4, STAG2, STAU2, STK39, STRBP, STX1A, STX6, SUN2, SVIL, SYAP1, SYNGAP1, SYP, SYT6, SYT9, TAB2, TAB3, TAPT1, TARDBP, TBK1, TBR1, TBX15, TBX5, TCEANC2, TCF12, TDRD7, TEAD1, TENT4B, TENT5C, TET2, TFAP2A, TGFBR1, THOC2, THSD7B, TIAL1, TIMM8A, TJP1, TM2D2, TM9SF3, TMEFF2, TMEM161B, TMEM184B, TMEM243, TMEM263, TMEM47, TMTC1, TNKS2, TNPO1, TNPO2, TNRC6A, TNRC6B, TOMM40, TOMM40L, TOMM70, TOP1, TOR1B, TOX, TOX3, TPM3, TPPP3, TPR, TRAF3, TRAM1, TRIM2, TRIM33, TRIM39, TRIM71, TRIO, TRPM3, TSC22D1, TSC22D2, TSC22D3, TSLIG3A, TSPAN33, TSR1, TTC7A, TUBGCP3, TULP1, TUSC2, TUT4, TWF1, U2SURP, UBA6, UBE2B, UBE2D3, UBE2E3, UBE2K, UBE2N, UBE2NL, UBE2W, UBE2Z, UBE3C, UBE4A, UBL3, UBN1, UBQLN1, UBQLN2, UCK2, UCP3, UHRF2, UNC79, USP1, USP15, USP31, USP7, USP9X, UTY, VAMP2, VAMP3, VAMP4, VAX1, VEGFA, VGLL4, VLDLR, VTI1A, WAC, WAPL, WASF1, WASHC5, WBP2NL, WNK3, WNT10B, WTAP, WWP1, XIAP, XKR4, YAF2, YES1, YPEL2, YTHDC1, YTHDF3, YWHAB, YWHAE, YWHAG, YWHAZ, YY1, ZBTB18, ZBTB33, ZBTB35, ZC3H14, ZC3H15, ZC3H6, ZC3H7A, ZCCHC24, ZDHHC5, ZEB1, ZEB2, ZER1, ZFAND5, ZFHX3, ZFHX4, ZFP36L1, ZFPM2, ZFR, ZFX, ZIC2, ZIC3, ZIC5, ZKSCAN2, ZMIZ1, ZMYM4, ZNF148, ZNF184, ZNF385A, ZNF385B, ZNF512B, ZNF518A, ZNF609, ZNF629, ZNF652, ZNF654, ZNF706, ZNF711, ZNF770, ZNF777, ZNRF1, ZRANB1, ZRANB2, ZXDC, ZZZ3

Column: 41598_2018_29420_MOESM2_ESM.xls-Suppl_Table_S8_DEG_HT_vs_CL-Unnamed_4
Caption: at D3 relative to D-3 (false-discovery rate (FDR) ≤ 5%, Fig. 1A, Supplementary Table **S1**  Supplementary Tables
Genes (131): ACSM1, ACTL8, ADGRD1, ADGRF5, AGT, ANGPT2, ANO4, AOC3, AQP3, B3GALNT1, BDH1, BMPR1B, C1QTNF3, C1QTNF6, CALML5, CAV1, CCNJL, CCR9, CD3D, CD82, CD93, CDH13, CDH19, CEMIP, CHST15, CIST1, COL11A1, CPA4, CPA5, CRTAC1, CSN3, CTTNBP2, CXCL12, DGAT2, DHRS11, DLL4, DNAJC12, EBF1, EDIL3, EPAS1, ERG, F2RL1, FABP3, FAM124B, FAM184A, FCAMR, FHL5, FILIP1, FOSB, FRMD7, GCAT, GFRA2, GIMAP1, GIMAP7, GJA1, GP2, GPR68, GRAMD2A, GTSE1, HCAR1, HCRTR1, HMGXB3, IRAG1, KCNA1, KCNA5, KCNC4, KCNK12, KIAA1328, KIF25, KLK7, KLRD1, KNG1, KRT6A, LCA5, LRRC55, LYG2, MCAM, MECOM, MEOX2, MMP16, MOXD1, MT2A, MUC20, MYCL, MYO3B, NES, NEURL2, NOS2, P2RY14, P4HA3, PALM3, PARP8, PAX1, PECAM1, PFKFB4, PHACTR3, PRR16, PRSS35, PTPRD, PTPRZ1, RAMP3, ROBO4, RUSC2, SALL2, SCG3, SEMA5B, SIDT1, SLC12A8, SLC26A2, SLC27A6, SLC29A4, SLC2A1, SLC31A2, SLC38A3, SLC38A5, SLC39A8, SLC67A1, SPATA16, SREBF1, STARD6, SYNPO2, SYT8, TEKT3, THRSP, TMEM125, TMEM61, TNNI2, TRIM9, WIF1, ZNF550, ZNF75D
